Paper: PMC7681051
Gene lists read by software from the paper's tables and supplementary files (Rummagene). Names were converted to human gene symbols, whatever the organism studied; row order is not kept.

Column: ACEL-19-e13266-s001.docx-4-ANOVA_Diet
Caption: medium‐, and long‐chain acylcarnitines are shown in Figure 1a (relative change) and in Figure **S1**  Appendix S1  Click here for additional data file
Genes (5): ACADS, ACADVL, ACSL3, CPT2, CRAT
